Gene lists read by software from the paper's tables and supplementary files (Rummagene). Names were converted to human gene symbols, whatever the organism studied; row order is not kept.

Genes (178): ABL1 AKT1 AKT2 AKT3 ALK ARAF AXL BLK BRAF BRSK1 BRSK2 BTK CAMK1D CAMK1G CAMK2A CAMK2B CAMK2D CAMK2G CAMK4 CAMKK1 CAMKK2 CHEK1 CHEK2 CLK1 CLK2 CLK3 CLK4 CSF1R CSK CSNK2A2 DAPK1 DAPK2 DCLK2 DDR2 DMPK DSTYK DYRK1B DYRK2 DYRK3 DYRK4 EGFR EPHA1 EPHA2 EPHA3 EPHA4 EPHA5 EPHA6 EPHA7 EPHA8 EPHB1 EPHB2 EPHB3 EPHB4 FER FGFR1 FGFR2 FGFR3 FGFR4 FGR FLT3 FYN GRK2 GRK3 GRK4 GRK5 GRK6 GRK7 GSK3A GSK3B HASPIN HCK HIPK1 HIPK2 HIPK3 HIPK4 IGF1R INSR IRAK1 IRAK4 ITK JAK1 JAK2 JAK3 LCK LIMK1 LRRK2 LYN MAP2K1 MAP2K2 MAP2K6 MAP3K2 MAP3K3 MAPK10 MAPK3 MAPK8 MAPK9 MAPKAPK2 MAPKAPK3 MARK1 MARK3 MARK4 MELK MKNK1 MKNK2 MUSK MYO3B NEK1 NEK11 NEK2 NEK3 NEK4 NEK6 NEK7 NEK9 NLK NTRK1 NTRK2 NTRK3 PAK1 PAK2 PAK3 PAK4 PAK5 PAK6 PASK PDGFRA PDGFRB PHKG1 PHKG2 PIM1 PIM2 PIM3 PLK1 PLK2 PLK3 PRKCA PRKCD PRKCG PRKX PTK2B PTK6 RAF1 RET RIPK2 ROCK1 ROCK2 RPS6KA1 RPS6KA2 RPS6KA3 RPS6KA6 SGK1 SGK2 SIK2 SRMS SRPK1 SRPK2 STK11 STK16 STK26 STK33 SYK TAOK1 TBK1 TEC TGFBR2 TLK2 TNK2 TSSK2 TXK TYK2 ULK1 ULK2 ULK3 VRK1 WEE1 WNK2 WNK3 ZAP70
Column: pnas.2103623118.sd01.xlsx-SuppFileS1_KiRKinases-KIR_NAME

Genes (289): ABL1 ABL2 ACVR1 ACVR1B ACVRL1 AKT1 AKT2 AKT3 ALK ARAF AURKA AURKB AURKC AXL BLK BMX BRAF BRSK1 BRSK2 BTK CAMK1 CAMK1D CAMK1G CAMK2A CAMK2B CAMK2D CAMK2G CAMK4 CAMKK1 CAMKK2 CDC42BPA CDC42BPB CDK1 CDK2 CDK3 CDK4 CDK5 CDK6 CDK7 CDK9 CHEK1 CHEK2 CHUK CLK1 CLK2 CLK3 CLK4 CSF1R CSK CSNK1A1 CSNK1D CSNK1E CSNK1G1 CSNK1G2 CSNK1G3 CSNK2A1 CSNK2A2 DAPK1 DAPK2 DAPK3 DCLK2 DDR2 DMPK DSTYK DYRK1A DYRK1B DYRK2 DYRK3 DYRK4 EGFR EPHA1 EPHA2 EPHA3 EPHA4 EPHA5 EPHA6 EPHA7 EPHA8 EPHB1 EPHB2 EPHB3 EPHB4 ERBB2 ERBB4 FER FES FGFR1 FGFR2 FGFR3 FGFR4 FGR FLT1 FLT3 FLT4 FRK FYN GRK2 GRK3 GRK4 GRK5 GRK6 GRK7 GSK3A GSK3B HASPIN HCK HIPK1 HIPK2 HIPK3 HIPK4 IGF1R IKBKB IKBKE INSR INSRR IRAK1 IRAK4 ITK JAK1 JAK2 JAK3 KDR KIT LCK LIMK1 LRRK2 LTK LYN MAP2K1 MAP2K2 MAP2K6 MAP3K10 MAP3K11 MAP3K2 MAP3K20 MAP3K3 MAP3K5 MAP3K7 MAP3K8 MAP3K9 MAP4K2 MAP4K4 MAP4K5 MAPK1 MAPK10 MAPK11 MAPK12 MAPK13 MAPK14 MAPK3 MAPK8 MAPK9 MAPKAPK2 MAPKAPK3 MAPKAPK5 MARK1 MARK2 MARK3 MARK4 MATK MELK MERTK MET MINK1 MKNK1 MKNK2 MST1R MUSK MYLK MYLK2 MYO3B NEK1 NEK11 NEK2 NEK3 NEK4 NEK6 NEK7 NEK9 NLK NTRK1 NTRK2 NTRK3 NUAK1 NUAK2 OXSR1 PAK1 PAK2 PAK3 PAK4 PAK5 PAK6 PASK PBK PDGFRA PDGFRB PDK1 PHKG1 PHKG2 PIM1 PIM2 PIM3 PKN1 PKN2 PLK1 PLK2 PLK3 PNCK PRKACA PRKACG PRKCA PRKCB PRKCD PRKCE PRKCG PRKCH PRKCI PRKCQ PRKCZ PRKD1 PRKD2 PRKD3 PRKG1 PRKG2 PRKX PTK2 PTK2B PTK6 RAF1 RET RIPK2 ROCK1 ROCK2 ROS1 RPS6KA1 RPS6KA2 RPS6KA3 RPS6KA4 RPS6KA5 RPS6KA6 RPS6KB1 RPS6KB2 SGK1 SGK2 SGK3 SIK2 SLK SRC SRMS SRPK1 SRPK2 SRPK3 STK10 STK11 STK16 STK17A STK24 STK25 STK26 STK3 STK33 STK38 STK39 STK4 SYK TAOK1 TAOK2 TAOK3 TBK1 TEC TEK TGFBR1 TGFBR2 TLK2 TNK2 TSSK1B TSSK2 TXK TYK2 TYRO3 ULK1 ULK2 ULK3 VRK1 WEE1 WNK2 WNK3 YES1 ZAP70
Column: pnas.2103623118.sd01.xlsx-SuppFileS1_KiRKinases-HGNC_SYMBOL

Paper: PMC8501846
